Gene lists read by software from the paper's tables and supplementary files (Rummagene). Names were converted to human gene symbols, whatever the organism studied; row order is not kept.

Genes (1102): ABCB1, ABCC1, ABCC2, ABCC3, ABCC6, ABCD1, ABCF1, ABHD6, ABO, ACACA, ACE, ACHE, ACKR3, ACP1, ACR, ACSL4, ACSL5, ADA, ADAR, ADARB1, ADCY7, ADGRL2, ADM, AFF1, AGFG1, AGT, AHI1, AHR, AHSA1, AICDA, AIM2, AIMP2, AIRE, AKT1, ALB, ALOX5AP, AMELX, ANKRD55, ANKS1A, ANP32B, ANXA1, ANXA2, ANXA3, ANXA5, ANXA6, AP5Z1, APC, APCS, APEX1, API5, APOA1, APOE, APOH, APOL1, APOM, APRT, AQP3, AQP4, AR, ARHGAP4, ARHGEF2, ARHGEF5, ARID3A, ARID5B, ARMC3, ARMH1, ARSF, ASS1, ATF6B, ATF7IP, ATG16L1, ATG5, ATM, ATN1, ATP6V1G2, ATXN1, ATXN2, ATXN2L, AVEN, B2M, B3GNT2, BACH2, BAG6, BANK1, BCHE, BCKDHB, BCL2, BCL2L11, BCR, BDNF, BGN, BLK, BLNK, BLTP3A, BMPR2, BMS1, BRAF, BRD4, BSG, BTG3, BTK, BTLA, BTN2A1, BTNL2, C1GALT1C1, C1QA, C1QB, C1QC, C1R, C1S, C2, C3, C4A, C4B, C4B_2, C6, C8A, CALR, CAMK1D, CAMK4, CAMP, CANX, CARD9, CASP1, CASP3, CASP8, CAST, CAT, CAVIN2, CBL, CCL14, CCL2, CCL3L1, CCL5, CCR1, CCR2, CCR4, CCR5, CCR7, CCR9, CD14, CD163, CD180, CD19, CD1D, CD2, CD22, CD226, CD24, CD244, CD247, CD27, CD274, CD276, CD28, CD33, CD34, CD36, CD38, CD4, CD40, CD40LG, CD44, CD46, CD48, CD53, CD58, CD69, CD70, CD72, CD74, CD79B, CD80, CD83, CD84, CD86, CD8A, CD8B, CDA, CDCA5, CDH1, CDK5R1, CDK6, CDKN1A, CDKN1B, CDKN1C, CDKN2A, CDKN2C, CDKN3, CDSN, CEBPB, CENPU, CETP, CFB, CFH, CFHR1, CFHR3, CFHR4, CFHR5, CGAS, CGB3, CHST12, CIITA, CLDN10, CLEC11A, CLEC16A, CLEC4C, CLEC7A, CLU, COG6, COL11A2, COMT, CORO1A, COTL1, CR1, CR2, CRB1, CREB1, CREBBP, CREBL2, CREM, CRK, CRP, CRYGC, CRYGD, CSF1, CSF2, CSK, CSNK2B, CTLA4, CXCL10, CXCL12, CXCL13, CXCL16, CXCL8, CXCR2, CXCR3, CXCR4, CXCR5, CYBB, CYP1A1, CYP2B6, CYP2C19, CYP2D6, CYP2E1, CYP3A5, DAG1, DCAF1, DCT, DDO, DDR1, DDX46, DDX6, DECR1, DEF6, DEFA1, DEFA1B, DEFA3, DHX16, DHX9, DKK1, DKK3, DLAT, DLL1, DNASE1, DNASE1L3, DNER, DNMT1, DNMT3A, DNMT3B, DNTT, DOCK8, DRAM1, EARS2, EBI3, EBNA1BP2, EDN1, EDNRA, EEF1A2, EFNA2, EGFL7, EGFR, EGR2, EGR3, EHMT2, EIF2AK2, EIF4E, EIF4EBP1, EIF4EBP2, EIF4G1, ELANE, ELAVL1, ELF1, ELK1, ELOF1, ENAH, ENG, ENO1, EP300, EPHB2, ERAL1, ERAP2, ERBB2, ERCC1, ERV3-1, ERVW-1, ESR1, ETS1, ETS2, EZH2, F2, F3, F5, FABP9, FAM167A, FAP, FAS, FASLG, FCAR, FCER1G, FCGR1A, FCGR2A, FCGR2B, FCGR2C, FCGR3A, FCGR3B, FCGRT, FCN2, FCRL3, FCRL6, FEN1, FGF2, FH, FLI1, FLII, FLRT2, FLT1, FN1, FNBP1, FOS, FOSB, FOXC1, FOXD3, FOXJ1, FOXO1, FOXO3, FOXO4, FOXP3, FPR1, FUT1, FUT2, FYN, GABPA, GABRP, GADD45A, GAL, GAS6, GATA3, GBP2, GCHFR, GCK, GDE1, GDF15, GEM, GGCT, GGT1, GGTLC1, GGTLC3, GIMAP5, GORASP1, GPANK1, GPI, GPR19, GPR35, GPSM3, GRAP2, GRB2, GRM3, GRN, GSTK1, GSTM1, GSTP1, GSTT1, GTF2I, GTF2IRD1, GZMB, H2AX, HAL, HAMP, HAVCR1, HAVCR2, HCFC1, HCLS1, HDAC1, HDAC9, HGF, HIP1, HIVEP3, HLA-A, HLA-B, HLA-C, HLA-DMA, HLA-DMB, HLA-DOA, HLA-DPB1, HLA-DQA1, HLA-DQB1, HLA-DQB2, HLA-DRA, HLA-DRB1, HLA-DRB3, HLA-DRB4, HLA-DRB5, HLA-G, HLX, HMGB1, HMGN1, HMOX1, HNRNPC, HNRNPD, HNRNPDL, HP, HPGDS, HRAS, HRH4, HSP90AA1, HSP90AB1, HSP90B1, HSPA1A, HSPA1B, HSPA1L, HSPA4, HSPE1, HTR1A, HTR4, ICA1, ICAM1, ICAM3, ICAM4, ICAM5, ICOS, ICOSLG, IER3, IFI16, IFI44, IFI44L, IFIH1, IFIT1, IFIT3, IFNA1, IFNA13, IFNAR2, IFNB1, IFNG, IFNGR1, IFNGR2, IFNL1, IFNLR1, IGF2, IGFBP3, IKBKE, IKZF1, IKZF2, IKZF3, IL10, IL10RA, IL10RB, IL12A, IL12B, IL12RB1, IL12RB2, IL15, IL16, IL17A, IL17B, IL17C, IL17D, IL17F, IL18, IL18R1, IL19, IL1A, IL1B, IL1R1, IL1RN, IL2, IL20, IL21, IL21R, IL22, IL23A, IL23R, IL24, IL2RA, IL37, IL4, IL4R, IL6, IL6R, IL7, IL7R, IL9, ILRUN, INS-IGF2, IRAK1, IRAK4, IRF1, IRF2, IRF3, IRF5, IRF7, IRF8, IRF9, ISG15, ISG20, ISYNA1, ITGA2, ITGAL, ITGAM, ITGAX, ITGB1, ITGB2, ITGB3, ITPA, ITPR3, JAK1, JAZF1, JUN, JUNB, JUND, KCNA3, KCNH4, KCNH8, KDM6B, KDR, KIAA0319L, KIDINS220, KIR2DL1, KIR2DL5A, KIR2DL5B, KIR2DS1, KIR2DS2, KIR3DL1, KIR3DL2, KIT, KITLG, KLF13, KLK1, KLK3, KLK4, KLRB1, KLRC1, KLRC2, KNG1, KRT1, KRT20, L1CAM, LAIR1, LAIR2, LAMA1, LAMC1, LAMC2, LANCL1, LAT, LBH, LBR, LCE3B, LCE3C, LCK, LCN2, LDLR, LEP, LEPR, LGALS1, LGALS8, LILRA2, LILRA3, LILRB1, LILRB2, LILRB4, LMNA, LOC102723407, LOC102723996, LOC102724197, LPP, LRMDA, LRR1, LRRC18, LRRK2, LSM2, LTA, LTK, LUM, LURAP1L, LY6E, LY6G6C, LY9, LYN, LYST, LYZ, MAGEB2, MAK16, MAN2A1, MAP2K1, MAP4K1, MAP4K3, MAPK1, MAPK14, MAPK3, MASP1, MATN1, MAVS, MBD1, MBD2, MBD3, MBD4, MBL2, MBP, MC1R, MCHR1, MDGA2, MDM2, MECP2, MED14, MERTK, MFGE8, MICA, MICB, MIF, MITF, MLANA, MMP11, MMP7, MMP9, MNAT1, MPIG6B, MPO, MRC1, MRTFA, MS4A1, MSC, MSH5, MSRA, MT-ATP6, MT-CO2, MT1A, MT1G, MT2A, MTA2, MTHFR, MTMR3, MTOR, MTR, MX1, MYD88, MYG1, MYO9B, NAA25, NADSYN1, NAT1, NAT2, NBDY, NBN, NCAM1, NCF1, NCF2, NCKIPSD, NCR2, NDUFS4, NELFE, NFATC2, NFE2, NFE2L2, NFIL3, NFKB1, NFKBIA, NFKBIL1, NGF, NIN, NLRC4, NLRP1, NLRP2, NLRP3, NMNAT2, NOD2, NOS1, NOS2, NOS3, NOTCH1, NOTCH4, NPY, NQO1, NR0B2, NR1H2, NR1H3, NR3C1, NT5C3A, NTRK1, NUCLEOLIN, NUDT10, NUP98, OASL, OAZ1, OCA2, OGG1, OR10A4, OR12D3, OR2AG1, OR5V1, OSMR, P2RX7, P2RY1, P2RY12, PAH, PAK3, PAPPA, PARP1, PAX5, PBX1, PBX2, PC, PCNA, PCNX3, PDCD1, PDCD1LG2, PDCD4, PDE3B, PDE7A, PDGFRA, PDGFRB, PDHX, PDLIM7, PECAM1, PEDS1, PEDS1-UBE2V1, PEPD, PGBD1, PGK1, PHGDH, PHLDB1, PHRF1, PIGF, PIK3CA, PIK3CB, PIK3CD, PIK3CG, PKLR, PLA2G1B, PLA2G2A, PLA2G6, PLA2R1, PLAAT4, PLD2, PLG, PLSCR1, PLXNA3, PMEL, PNO1, PNP, POLB, POLDIP2, POMC, PON1, POU2AF1, POU4F1, POU4F2, PPARG, PPP1R18, PPP2CA, PRDM1, PRDX5, PRF1, PRH2, PRKAR2B, PRKCB, PRKCD, PRKCQ, PRKDC, PRKG1, PRL, PROCR, PRODH, PROM1, PRPS2, PRRC2A, PRRT2, PRSS1, PRTN3, PSMA5, PSMB6, PSMB8, PSMB9, PSMD4, PSMD7, PSME3, PSORS1C1, PTBP1, PTEN, PTGS2, PTK2, PTPA, PTPN22, PTPN6, PTPRC, PTX3, PXK, PYCARD, QDPR, QPCT, RAB11FIP5, RAB4A, RABEPK, RABGAP1L, RAD51B, RAG1, RAG2, RALBP1, RANBP2, RAPGEF5, RASA1, RASGRP1, RASGRP3, RASSF5, RBFOX3, RBM23, RBM45, RBMS3, RBMX, RC3H1, RECK, REL, RELA, REN, RENBP, RET, RETN, RFX1, RIGI, RIMS2, RIPK1, RNASET2, RNF19A, RNF5, RNPC3, RO60, ROBO3, RPAIN, RPL17, RPS19, RPS6KB1, RPSA, RREB1, RSPH6A, RSU1, RTKN2, RTL1, RUNX1, RXRA, S100A1, S100A8, S100A9, S100B, S1PR1, SAMD9L, SAMHD1, SCAMP5, SCARB1, SCD5, SCGB1A1, SCO1, SCUBE1, SDC1, SDS, SEC14L2, SELE, SELL, SELP, SEMA6A, SERPINB2, SERPINB3, SERPINC1, SERPINE1, SERPING1, SFTPD, SGK1, SGSM3, SH2B2, SH2B3, SH2D1A, SHOC2, SIGIRR, SIGLEC1, SIGLEC14, SIGLEC6, SIRT1, SKIC2, SLAMF1, SLAMF6, SLC12A1, SLC12A9, SLC15A4, SLC1A7, SLC22A4, SLC2A14, SLC2A3, SLC2A6, SLC3A2, SLC44A4, SLC5A11, SLCO6A1, SMAD3, SMC1A, SMN1, SMN2, SMOC2, SNCA, SNRNP70, SNRPA, SNRPB, SNRPC, SNRPD1, SNRPN, SNURF, SOCS1, SOCS2, SOCS3, SOD1, SOD2, SOD3, SP1, SPATA2, SPI1, SPP1, SPPL3, SPRED2, SPTAN1, SRRM2, SRSF1, SS18L1, SSB, SSRP1, STAT1, STAT2, STAT3, STAT4, STIM1, STING1, STMN1, SUMO4, SUOX, SUV39H1, SYK, SYNGR1, SYT1, TAOK3, TAP1, TAP2, TASL, TBC1D9, TBK1, TBP, TBX21, TCF19, TCF7, TERT, TG, TGFB1, TGFB2, TH, THBD, THY1, TICAM1, TIMD4, TIMELESS, TIMP1, TIPE2, TIRAP, TLR2, TLR3, TLR4, TLR5, TLR6, TLR7, TLR8, TLR9, TMEM187, TMEM39A, TMPRSS11D, TNF, TNFAIP3, TNFRSF10B, TNFRSF11B, TNFRSF12A, TNFRSF13B, TNFRSF13C, TNFRSF14, TNFRSF17, TNFRSF18, TNFRSF1A, TNFRSF1B, TNFRSF25, TNFRSF4, TNFRSF6B, TNFRSF8, TNFSF10, TNFSF11, TNFSF12, TNFSF12-TNFSF13, TNFSF13, TNFSF13B, TNFSF15, TNFSF4, TNIP1, TNPO3, TNS1, TNXB, TP53, TP53BP1, TP63, TPI1, TPMT, TPO, TPP2, TRAF1, TRAF2, TRAF3IP2, TRAF6, TREM1, TREML4, TREX1, TRIM21, TRIM31, TRIM38, TRIM63, TRIM68, TRIM69, TRPC1, TRPC6, TRPM1, TSBP1, TSC22D3, TSLIG3B, TSLP, TSPAN33, TTC34, TUBA1B, TXNDC5, TYK2, TYR, TYRO3, TYROBP, TYRP1, UBASH3A, UBASH3B, UBE2L3, UBE2V1, UPK3B, USP17L2, USP17L24, USP17L25, USP17L26, USP17L27, USP17L28, USP17L29, USP17L30, USP7, VCAM1, VDR, VEGFA, VKORC1, VPREB1, VWA7, VWF, WDFY4, WDTC1, WHR1, WIPF1, WNK1, XBP1, XKR6, XRCC1, XRCC5, XRCC6, YWHAB, YWHAQ, YY1, ZAP70, ZC3H12A, ZEB1, ZFP90, ZMIZ1, ZNF112, ZNF253, ZNF410, ZNF423, ZNF436, ZNF569, ZNF629, ZNF763, ZPBP2, ZSCAN26, ZSCAN31
Column: Table_1.xlsx-SUPPLEMENTARY_TABLE_1-Genes
Caption: targets. The third category is the interactions of component-specific targets ( Figure 5 and **Table S5**)  The information of effective proteins  Click here for additional data file

Genes (1098): ABAT, ABCB1, ABCB11, ABCB4, ABCB5, ABCC1, ABCC2, ABCC3, ABCC4, ABCC9, ABCG2, ABL1, ACE, ACER2, ACHE, ACLY, ACP1, ACVR1, ACVR2A, ACVR2B, ADA, ADAM28, ADCY1, ADCY10, ADCYAP1R1, ADH1A, ADH1B, ADH1C, ADH7, ADK, ADORA1, ADORA2A, ADORA2B, ADORA3, ADRA1A, ADRA1B, ADRA1D, ADRA2A, ADRA2B, ADRA2C, ADRB1, ADRB2, AGTR1, AGTR2, AHR, AKR1A1, AKR1B1, AKR1B10, AKR1B15, AKR1C1, AKR1C2, AKR1C3, AKR1C4, AKT1, AKT2, AKT3, ALB, ALDH1A1, ALDH1A2, ALDH1A3, ALDH1B1, ALDH1L1, ALDH1L2, ALDH2, ALDH5A1, ALK, ALOX12, ALOX15, ALOX15B, ALOX5, ALOX5AP, ALOXE3, ALPG, ALPI, ALPL, AMPD1, AMPD2, AMPD3, AMY1A, AMY1B, AMY1C, AMY2A, AOC1, AOC2, AOC3, AOX1, APAF1, APEX1, APH1A, APH1B, APP, AR, ARG1, ASAH1, ASNS, ATG4B, ATIC, ATP12A, ATP2A1, ATP5F1A, ATP5F1B, ATP5F1C, AURKA, AURKB, AVPR2, AXL, AZU1, B4GALT1, BACE1, BACE2, BAD, BBOX1, BCHE, BCL2, BCL2A1, BCL2L1, BCL2L2, BCL9, BDKRB1, BHMT, BLK, BRAF, BRSK1, CA1, CA12, CA13, CA14, CA2, CA3, CA4, CA5A, CA5B, CA6, CA7, CA9, CAMK2A, CAMK2B, CAMK2D, CAMK2G, CAMK4, CAMKK2, CAPN1, CAPNS1, CASP1, CASP3, CASP6, CASP7, CASP8, CASR, CBR1, CBR3, CCKBR, CCNA1, CCNA2, CCNB1, CCNB2, CCNB3, CCND1, CCND3, CCNE1, CCNE2, CCR4, CCR9, CD22, CD38, CD4, CD81, CDA, CDC25A, CDC25B, CDC25C, CDC42, CDC42BPB, CDC45, CDK1, CDK13, CDK14, CDK15, CDK17, CDK18, CDK2, CDK3, CDK4, CDK5, CDK5R1, CDK6, CDK8, CDK9, CDKL5, CELA1, CERT1, CES1, CES2, CETP, CFD, CHEK1, CHEK2, CHIA, CHRM1, CHRM2, CHRM3, CHRM4, CHRM5, CHRNA2, CHRNA7, CILK1, CISD1, CLK1, CNR1, CNR2, COMT, COXFA4, COXFA4L2, CPA1, CPT1A, CPT1B, CPT2, CREB1, CREBBP, CRYZ, CSNK1A1L, CSNK1G2, CSNK1G3, CSNK2A1, CSNK2A2, CTBP2, CTDSP1, CTNNB1, CTRC, CTSB, CTSK, CTSL, CTSS, CTSV, CXCR1, CXCR2, CXCR3, CYP11B1, CYP11B2, CYP17A1, CYP19A1, CYP1A1, CYP1A2, CYP1B1, CYP24A1, CYP26A1, CYP26B1, CYP27A1, CYP27B1, CYP2A6, CYP2C19, CYP2C8, CYP2C9, CYP2D6, CYP2J2, CYP3A4, CYP4F2, CYP51A1, CYSLTR1, DAPK1, DAPK2, DAPK3, DBH, DCT, DDO, DHCR7, DHFR, DHH, DHODH, DNM1, DNM2, DNMT3B, DPP4, DRD1, DRD2, DRD3, DRD4, DRD5, DSTYK, DUSP1, DUSP3, DYRK1A, DYRK1B, DYRK2, DYRK3, DYRK4, EBP, EBPL, ECE1, EDNRA, EDNRB, EED, EGFR, EGLN1, EIF2AK1, EIF4A1, EIF4H, ELANE, ELAVL1, ENPEP, ENPP2, EP300, EPAS1, EPHA1, EPHA2, EPHA4, EPHA5, EPHA6, EPHA7, EPHA8, EPHB1, EPHB2, EPHB3, EPHB4, EPHX2, ERAP1, ERBB2, ERBB3, ERBB4, ERCC1, ERCC4, ERCC5, ERN1, ESR1, ESR2, ESRRA, ESRRB, ESRRG, EZH2, EZR, F10, F2, F3, F7, F9, FAAH, FABP1, FABP12, FABP3, FABP4, FABP5, FABP7, FABP9, FADS1, FAP, FASN, FBP1, FDPS, FFAR1, FFAR4, FGF1, FGF2, FKBP1A, FLT1, FLT3, FLT4, FNTA, FNTB, FOLH1, FOS, FPR1, FSHR, FTO, FUCA1, FUCA2, FUT4, FUT7, FYN, G6PC1, G6PD, GAA, GABBR1, GABBR2, GABRA1, GABRA2, GABRA3, GABRA5, GABRA6, GABRB1, GABRB3, GABRG2, GABRR1, GABRR2, GANAB, GANC, GAPDH, GBA1, GBA2, GC, GCGR, GDA, GFER, GGH, GGPS1, GLA, GLB1, GLI1, GLI2, GLI3, GLO1, GLP1R, GLS, GLTP, GNAI1, GNAI3, GNAO1, GNB1, GNG2, GPBAR1, GPER1, GPR139, GPR174, GPR18, GPR183, GPR34, GPR35, GPR50, GPR55, GRIA2, GRIK3, GRIN1, GRIN2A, GRK1, GRK6, GRM5, GSK3A, GSK3B, GSR, GSTA1, GSTK1, GSTM1, GUSB, HAO1, HCAR2, HCAR3, HCK, HCN4, HCRTR1, HCRTR2, HDAC1, HDAC10, HDAC11, HDAC2, HDAC3, HDAC4, HDAC5, HDAC6, HDAC8, HDAC9, HDC, HEXA, HEXB, HIF1A, HIF1AN, HK2, HKDC1, HMGCR, HNF4A, HNMT, HPGD, HPRT1, HPSE, HRAS, HRH1, HRH2, HRH3, HRH4, HSD11B1, HSD11B1L, HSD11B2, HSD17B1, HSD17B2, HSD17B3, HSP90AA1, HSP90AB1, HSP90B1, HSPA1A, HSPA8, HSPD1, HTR1A, HTR1D, HTR2A, HTR2B, HTR2C, HTR6, HTR7, HTT, IDO1, IGF1R, IGF2R, IGFBP1, IGFBP2, IGFBP3, IGFBP4, IGFBP5, IGFBP6, IHH, IKBKB, IKBKG, IL1B, IL2, IL6, IL6ST, IMPDH1, IMPDH2, INSR, ITGA4, ITGAL, ITGB1, JAK1, JAK2, JUN, KAT5, KCNA1, KCNA2, KCNA3, KCNA4, KCNA5, KCNB1, KCND3, KCNH2, KCNK3, KCNK9, KCNMA1, KCNN1, KCNN2, KDM1A, KDM2A, KDM2B, KDM3A, KDM4A, KDM4C, KDM4D, KDM4E, KDM5A, KDM5B, KDM5C, KDM6B, KDM7A, KDR, KIF11, KIT, KLF5, KLK14, KLK5, KLK7, KMO, KMT5A, KRAS, KYAT3, LANCL2, LAP3, LCE3A, LCK, LCN2, LCT, LDHA, LDHB, LDLR, LGALS1, LGALS3, LGALS4, LGALS7, LGALS7B, LGALS8, LGALS9, LGALS9B, LGALS9C, LHCGR, LIG1, LNPEP, LPAR1, LPAR2, LPAR3, LPAR4, LPAR5, LPAR6, LRP8, LRRK2, LSS, LTA4H, LTB4R, LYN, LYPLA1, LYPLA2, LYZ, MAG, MAK, MALT1, MAN2B1, MAOA, MAOB, MAP2K1, MAP2K7, MAP3K7, MAP3K8, MAPK1, MAPK10, MAPK14, MAPK8, MAPK9, MAPT, MARK4, MAX, MB, MBL2, MBNL1, MBNL2, MBNL3, MC4R, MCHR1, MCL1, MDH1, MDH2, MDM2, MDM4, MET, METAP2, MGAM, MGLL, MGMT, MIF, MITF, MKNK1, MKNK2, MME, MMP1, MMP10, MMP12, MMP13, MMP14, MMP15, MMP16, MMP2, MMP26, MMP27, MMP3, MMP8, MMP9, MPEG1, MPG, MPI, MPO, MT-CYB, MT-ND1, MT-ND2, MT-ND3, MT-ND4, MT-ND4L, MT-ND5, MT-ND6, MTNR1A, MTNR1B, MTOR, MYC, MYLK, NAAA, NAALAD2, NAE1, NCOR1, NCSTN, NDUFA1, NDUFA10, NDUFA11, NDUFA12, NDUFA13, NDUFA2, NDUFA3, NDUFA5, NDUFA6, NDUFA7, NDUFA8, NDUFA9, NDUFAB1, NDUFAF1, NDUFAF2, NDUFAF3, NDUFAF4, NDUFB1, NDUFB10, NDUFB11, NDUFB2, NDUFB3, NDUFB4, NDUFB5, NDUFB6, NDUFB7, NDUFB8, NDUFB9, NDUFC1, NDUFC2, NDUFS1, NDUFS2, NDUFS3, NDUFS4, NDUFS5, NDUFS6, NDUFS7, NDUFS8, NDUFV1, NDUFV2, NDUFV3, NEK6, NEU3, NEU4, NFE2L2, NFKB1, NLRP1, NMUR2, NOD1, NOS2, NOX1, NOX4, NPC1, NPC1L1, NPR1, NPY1R, NPY5R, NQO1, NQO2, NR0B1, NR0B2, NR1H2, NR1H3, NR1H4, NR1I2, NR1I3, NR3C1, NR3C2, NR4A1, NR4A2, NRAS, NSD2, NTRK1, NTRK2, NUAK1, ODC1, OGA, OPRD1, OPRK1, OPRM1, OXER1, OXTR, P2RX3, P2RX7, P2RY10, P2RY11, P2RY12, P2RY14, P4HA1, P4HB, P4HTM, PABPC1, PAM, PAOX, PARP1, PARP10, PARP14, PARP15, PAX8, PBK, PBRM1, PCNA, PCSK7, PDCD4, PDE10A, PDE1A, PDE1B, PDE2A, PDE4A, PDE4B, PDE4C, PDE4D, PDE5A, PDE7A, PDE9A, PDF, PDGFRA, PDGFRB, PDK3, PDK4, PDPK1, PER2, PFKFB3, PGAM1, PGD, PGF, PGR, PHF8, PHKG2, PHLPP2, PIK3C2G, PIK3CA, PIK3CD, PIK3CG, PIM1, PIM2, PIM3, PIN1, PIN4, PIP4K2C, PIP5K1C, PKN1, PLA2G10, PLA2G1B, PLA2G2A, PLA2G2C, PLA2G2D, PLA2G2E, PLA2G4A, PLA2G4B, PLA2G4C, PLA2G5, PLA2G7, PLAA, PLAT, PLAU, PLCG1, PLCG2, PLG, PLK1, PLK4, PMP2, POLA1, POLB, POLH, POLI, POLK, POLL, POLM, PON1, PPARA, PPARD, PPARG, PPM1B, PPOX, PPP1CA, PPP1CC, PPP2CA, PPP5C, PREP, PRKCA, PRKCB, PRKCD, PRKCE, PRKCG, PRKCQ, PRKDC, PRKG1, PRSS1, PRTN3, PSEN1, PSEN2, PSENEN, PSMD14, PTAFR, PTGDR2, PTGER1, PTGER2, PTGER3, PTGER4, PTGES, PTGFR, PTGIR, PTGR1, PTGS1, PTGS2, PTK2, PTK2B, PTP4A3, PTPN1, PTPN11, PTPN12, PTPN13, PTPN2, PTPN22, PTPN6, PTPN7, PTPN9, PTPRC, PTPRF, PTPRS, PYGB, PYGL, PYGM, QDPR, QTRT1, RABGGTA, RABGGTB, RAC1, RAD52, RAF1, RARA, RARB, RARG, RASGRP3, RBBP4, RBBP7, RBBP9, RBP4, RDH8, RELA, REN, RET, RHOA, RNASEH1, ROCK1, ROCK2, RORA, RORB, RORC, RPS6KA3, RPS6KB1, RPS6KB2, RXRA, RXRB, RXRG, RYR1, RYR2, RYR3, S100B, S1PR1, S1PR2, S1PR3, S1PR4, S1PR5, SAE1, SCD, SCN4A, SCN9A, SELE, SELL, SELP, SENP6, SENP7, SERPINA6, SERPINE1, SF3B3, SGK2, SHBG, SHH, SI, SIGMAR1, SIRT2, SIRT5, SLC10A1, SLC10A2, SLC12A2, SLC13A5, SLC16A1, SLC16A3, SLC16A7, SLC18A2, SLC18A3, SLC19A2, SLC22A1, SLC22A10, SLC22A11, SLC22A12, SLC22A2, SLC22A25, SLC22A3, SLC22A5, SLC22A6, SLC22A8, SLC25A20, SLC25A4, SLC28A1, SLC28A2, SLC28A3, SLC29A1, SLC2A1, SLC37A4, SLC47A2, SLC5A1, SLC5A10, SLC5A11, SLC5A2, SLC5A3, SLC5A4, SLC5A7, SLC5A9, SLC6A11, SLC6A14, SLC6A2, SLC6A3, SLC6A4, SLC6A5, SLC6A7, SLC6A9, SLC7A11, SLC9A1, SLCO1B1, SLCO2A1, SLCO2B1, SMAD3, SMARCA2, SMARCA4, SMO, SMPD2, SNCA, SOAT1, SOAT2, SPHK1, SPHK2, SPTLC1, SPTLC2, SQLE, SRC, SRD5A1, SRD5A2, SREBF2, SRPK1, SSTR1, SSTR2, SSTR3, SSTR4, SSTR5, ST3GAL1, ST3GAL3, ST6GAL1, STAT3, STK17A, STK17B, STK32A, STMN4, STS, SUZ12, SYK, TAAR1, TAAR5, TACR1, TAOK1, TAS1R1, TAS2R14, TAS2R31, TBXA2R, TBXAS1, TDO2, TDP1, TDP2, TEK, TERT, TGM2, TH, THRA, THRB, TKT, TLR2, TLR4, TLR9, TMPRSS11D, TNF, TNFRSF1A, TNK2, TNKS, TNKS2, TNNC1, TNNI3, TNNT2, TOP1, TOP2A, TOP2B, TP53, TPMT, TREH, TRPC3, TRPC6, TRPM2, TRPM8, TRPV1, TRPV4, TSSK2, TTL, TTR, TUBA4A, TUBB, TUBB1, TUBB3, TYMP, TYMS, TYR, UBA2, UGCG, UGT2B7, UPP1, UQCRC1, VCP, VDR, VEGFA, VLDLR, VRK2, WEE1, XBP1, XDH, XPO1, YARS1, YWHAG
Column: Table_1.xlsx-SUPPLEMENTARY_TABLE_4-Targets
Caption: targets. The third category is the interactions of component-specific targets ( Figure 5 and **Table S5**)  The information of effective proteins  Click here for additional data file

Genes (564): ABCG2, ABL1, ACVR1, ADCY1, ADCY7, ADCYAP1R1, ADM, ADORA1, ADORA2A, ADORA2B, ADORA3, ADRA1A, ADRA1B, ADRA1D, ADRA2A, ADRA2B, ADRA2C, ADRB1, ADRB2, AGT, AGTR1, AGTR2, AKT1, AKT2, ALB, ANXA1, ANXA2, APAF1, APC, APEX1, APOA1, APP, AR, ATM, ATP5F1A, ATP5F1B, ATP5F1C, ATXN1, AURKA, AURKB, AVPR2, B2M, BAD, BAG6, BCL2, BCL2L1, BCR, BDKRB1, BRAF, BRSK1, BTK, C3, CALR, CAMK2A, CAMK2B, CAMK2D, CAMK2G, CAMKK2, CANX, CAPN1, CASP1, CASP3, CASP7, CASP8, CASR, CBL, CCKBR, CCL5, CCNA1, CCNA2, CCNB1, CCNB2, CCND1, CCND3, CCNE1, CCNE2, CCR1, CCR2, CCR4, CCR5, CCR7, CCR9, CD247, CD4, CD44, CDC25A, CDC25B, CDC25C, CDC42, CDH1, CDK1, CDK14, CDK17, CDK2, CDK3, CDK4, CDK5, CDK6, CDK8, CDK9, CDKN1A, CDKN1B, CDKN2A, CEBPB, CHEK1, CHEK2, CHRM1, CHRM2, CHRM3, CHRM4, CHRM5, CLU, CNR1, CNR2, COXFA4, CREB1, CREBBP, CRK, CSK, CSNK2A1, CSNK2A2, CSNK2B, CTNNB1, CXCL10, CXCL12, CXCL13, CXCL16, CXCR1, CXCR2, CXCR3, CXCR4, CXCR5, CYSLTR1, DDX6, DHX9, DNM2, DNMT1, DRD1, DRD2, DRD3, DRD4, DRD5, EDN1, EDNRA, EDNRB, EGFR, EIF2AK2, EIF4A1, EIF4E, EIF4G1, ELAVL1, ENO1, EP300, ERBB2, ERBB3, ERBB4, ERCC4, ERCC5, ESR1, ESR2, ETS1, ETS2, EZH2, EZR, F2, FAS, FASLG, FASN, FEN1, FFAR1, FLT1, FN1, FOS, FOXO1, FOXO3, FPR1, FSHR, FYN, G6PD, GABBR1, GABBR2, GAL, GAPDH, GCGR, GLP1R, GNAI1, GNAI3, GNAO1, GNB1, GNG2, GPBAR1, GPR18, GPR55, GRAP2, GRB2, GRIN1, GRIN2A, GRM3, GRM5, GSK3A, GSK3B, GTF2I, H2AX, HCAR2, HCAR3, HCFC1, HCK, HCRTR1, HCRTR2, HDAC1, HDAC2, HDAC3, HDAC4, HDAC5, HDAC6, HDAC8, HDAC9, HIF1A, HLA-B, HLA-C, HLA-DPB1, HLA-DQA1, HLA-DQB1, HLA-DQB2, HLA-DRA, HLA-DRB1, HLA-DRB3, HLA-DRB4, HLA-DRB5, HMGB1, HNRNPC, HNRNPD, HRAS, HRH1, HRH2, HRH3, HRH4, HSP90AA1, HSP90AB1, HSP90B1, HSPA1A, HSPA1B, HSPA1L, HSPA4, HSPA8, HSPD1, HTR1A, HTR1D, HTR2A, HTR2B, HTR2C, HTR4, HTR6, HTR7, HTT, IFIH1, IGF1R, IKBKB, IKBKE, IKBKG, IMPDH2, INSR, IRAK1, IRF3, IRF7, ISG15, ITGA4, ITGB1, ITGB2, ITGB3, JAK1, JAK2, JUN, JUNB, JUND, KAT5, KDM1A, KDR, KIT, KITLG, KNG1, KRAS, LAT, LCK, LDHA, LDHB, LHCGR, LMNA, LPAR1, LPAR2, LPAR3, LPAR4, LPAR5, LPAR6, LRRK2, LTB4R, LYN, MAP2K1, MAP2K7, MAP3K7, MAPK1, MAPK10, MAPK14, MAPK3, MAPK8, MAPK9, MAPT, MBP, MC1R, MC4R, MCHR1, MDH2, MDM2, MDM4, MED14, MET, MGMT, MNAT1, MT-CYB, MT-ND1, MT-ND2, MT-ND3, MT-ND4, MT-ND4L, MT-ND5, MT-ND6, MTA2, MTNR1A, MTNR1B, MTOR, MYC, MYD88, NCAM1, NCOR1, NCSTN, NDUFA1, NDUFA10, NDUFA11, NDUFA12, NDUFA13, NDUFA2, NDUFA3, NDUFA5, NDUFA6, NDUFA7, NDUFA8, NDUFA9, NDUFAB1, NDUFB1, NDUFB10, NDUFB11, NDUFB2, NDUFB3, NDUFB4, NDUFB5, NDUFB6, NDUFB7, NDUFB8, NDUFB9, NDUFC1, NDUFC2, NDUFS1, NDUFS2, NDUFS3, NDUFS4, NDUFS5, NDUFS6, NDUFS7, NDUFS8, NDUFV1, NDUFV2, NDUFV3, NFKB1, NFKBIA, NGF, NMUR2, NOD1, NOS2, NOS3, NOTCH1, NPY, NPY1R, NPY5R, NR0B2, NR3C1, NR4A1, NRAS, NTRK1, NUCLEOLIN, NUP98, OPRD1, OPRK1, OPRM1, OXER1, OXTR, P2RY1, P2RY10, P2RY11, P2RY12, P2RY14, P4HB, PABPC1, PAK3, PARP1, PBRM1, PCNA, PDGFRB, PDPK1, PGD, PGK1, PGR, PHLPP2, PIK3CA, PIK3CB, PIK3CD, PIK3CG, PIN1, PKN1, PLA2G4A, PLCG1, PLCG2, PLG, PLK1, PLK4, POLA1, POLH, POMC, PPARG, PPM1B, PPP1CA, PPP1CC, PPP2CA, PRKAR2B, PRKCA, PRKCB, PRKCD, PRKCE, PRKCG, PRKCQ, PRKDC, PSEN1, PSEN2, PSMA5, PSMD4, PTAFR, PTBP1, PTEN, PTGDR2, PTGER1, PTGER2, PTGER3, PTGER4, PTGFR, PTGIR, PTK2, PTK2B, PTPN1, PTPN11, PTPN12, PTPN6, PTPRC, RAC1, RAD52, RAF1, RANBP2, RARA, RASA1, RBBP4, RBBP7, REL, RELA, RHOA, RIGI, RIPK1, RPS19, RPS6KA3, RPS6KB1, RPSA, RUNX1, RXRA, RXRB, RXRG, S1PR1, S1PR2, S1PR3, S1PR4, S1PR5, SF3B3, SGK1, SIRT1, SIRT2, SIRT5, SMAD3, SMARCA2, SMARCA4, SMC1A, SNCA, SNRNP70, SNRPA, SNRPB, SNRPD1, SOCS1, SOCS3, SOD1, SOD2, SP1, SPI1, SPTAN1, SRC, SRPK1, SRRM2, SRSF1, SSB, SSRP1, SSTR1, SSTR2, SSTR3, SSTR4, SSTR5, STAT1, STAT3, SUMO4, SUV39H1, SYK, TAAR1, TACR1, TAS2R14, TAS2R31, TBK1, TBP, TBXA2R, TGM2, TLR4, TNF, TNFAIP3, TNFRSF1A, TOP1, TOP2A, TOP2B, TP53, TP53BP1, TP63, TRAF1, TRAF2, TRAF6, TUBA4A, TUBB, TYK2, UBE2V1, UQCRC1, USP7, VCAM1, VCP, VDR, WEE1, WIPF1, XPO1, XRCC5, XRCC6, YWHAB, YWHAG, YWHAQ, YY1, ZAP70
Column: Table_1.xlsx-SUPPLEMENTARY_TABLE_5-Effective_proteins
Caption: targets. The third category is the interactions of component-specific targets ( Figure 5 and **Table S5**)  The information of effective proteins  Click here for additional data file

Paper: PMC7562735
